Paper: PMC10841918
Source: Rummagene, which extracts columns of genes from supplementary tables. Genes are given as human symbols even where the study used another organism, and not in the table's order.

Column: v319.xml-Table_1-RGSprotein
Genes (8): RGS1, RGS10, RGS12, RGS2, RGS3, RGS4, RGS5, RGS6
